Source: Rummagene, which extracts columns of genes from supplementary tables. Genes are given as human symbols even where the study used another organism, and not in the table's order.

Genes (5): TNF, IL1B, CD86, CD19, IL6
Column: ijms-26-11295.nxml-Table_2-Molecules

Paper: PMC12691730
